Paper: PMC12837950
Gene lists read by software from the paper's tables and supplementary files (Rummagene). Names were converted to human gene symbols, whatever the organism studied; row order is not kept.

Column: 40246_2025_897_MOESM1_ESM.xlsx-Sheet1-Gene_Symbol
Genes (13): RPLP0, ADK, PLA2G7, PLA2G4A, ADAM9, MS4A4A, SPARC, NOG, CD36, PPIA, MARCO, GAPDH, HPRT1

Column: 40246_2025_897_MOESM2_ESM.xlsx-T6_vs_T0_Mann-Whitney_unpaired-Gene_ID; 40246_2025_897_MOESM2_ESM.xlsx-T6_vs_T0_Mann-Whitney_unpaired-Gene_Symbol
Genes (191): CIC, SPEN, DGKQ, KIFC2, SYNE2, CENPW, FCGR1A, PLSCR1, SBF1, NCOR2, NKTR, PYURF, SOCS1, OSM, HELZ2, GP1BB, CLC, ZMAT1, TEP1, NRBP2, VPS13C, MAVS, ABCA7, BCL9L, VNN2, SEPTIN5, NPIPB5, MYO15B, ITGB3, SETD1B, MGLL, RGS2, CISH, PHC3, ABCC3, TLR1, F2RL1, IL2RA, PTGER2, ZDHHC8, CCR1, MAL, SEC31B, NFATC2, CLU, EP400, STAB1, CAPN15, ZNF316, PATL2, PLXNA3, GATD1, NDOR1, LY96, AHR, KMT2B, GCA, SCRIB, ZNF587, BCL2, ARID1A, GOLGA8B, MNDA, GOLGA4, TUBB1, BICRA, ALOX12, GSE1, ZMIZ2, KLHL17, TNRC18, SMOX, PER1, SOCS3, PIDD1, PHACTR4, MX1, MTSS1, IFI6, PTPN23, GP1BA, GK, SPARC, ZMIZ1, LRFN4, GNG10, BCL2A1, GNAZ, NID1, BMP6, ATN1, PTGS1, TCF7L2, AQP9, PIM1, TNFSF13B, TNFSF10, KMT2D, TTC16, GP9, POLR2A, GSDMB, HIVEP3, ESAM, SRRM2, TFDP2, UVSSA, CCDC88B, ALOX5AP, CROCC, DPP4, AJM1, PI16, ISG15, NRGN, FBRSL1, MRI1, SDCBP, NPIPA8, TSPOAP1, STAT1, LAP3, TTLL3, IFIT3, NPIPA7, NPIPA5, GAS2L1, CREBBP, ZSWIM1, ATM, CMPK2, FOXK1, SBK1, SOCS2, HCFC1, CSAD, MROH6, SRGN, NEURL1, CTDSPL, MNT, MIB2, VSIG2, ZNF518A, ABCA2, LRP1, CARNS1, ADGRG1, ENGASE, LENG8, PARP9, IFI44, RAI1, IFIT2, PGGHG, FASN, FGFRL1, GK5, TRIM58, ZNF83, POM121, SRCAP, INTS1, LIMD1, IKZF3, ACRBP, DNAJC25-GNG10, AKAP9, GBP1, PRR12, EPSTI1, MDM4, CCDC14, D2HGDH, HERC5, THBS1, MZF1, CLEC4D, EP300, SPN, CAPS, CLDND2, PIEZO1, TEKTIP1, GASK1B, POM121C, ITGA2B, ATXN2L, PLEC, NICN1, CCR2

Column: 40246_2025_897_MOESM5_ESM.xlsx-R_vs_NR_T0_Mann-Whitney_unpaire-Gene_ID; 40246_2025_897_MOESM5_ESM.xlsx-R_vs_NR_T0_Mann-Whitney_unpaire-Gene_Symbol
Genes (48): ADAM9, PLA2G4A, ADK, PLA2G7, ARHGAP18, ZNF749, COLQ, CD36, MGST1, SPARC, EPHA1, H3C10, RNASE2, POLR2J2, SPTBN1, RAB15, KLRC3, HOXB2, MS4A4A, SAMSN1, TFEC, GASK1B, TM6SF1, GM2A, NOG, H2BC21, P2RY12, RAB13, RGS18, TMEM204, ABLIM1, SPHK1, CCR7, COL18A1, H2AC6, CD163, PRSS57, ABTB3, MCTP1, TNFRSF4, FHIT, FLNB, MAP3K7CL, SAP30, IGF1R, SHTN1, ASGR2, MARCO

Column: 40246_2025_897_MOESM7_ESM.xlsx-R_vs_NR_T0-T6_common-Gene_ID; 40246_2025_897_MOESM7_ESM.xlsx-R_vs_NR_T0-T6_common-Gene_Symbol
Genes (9): NOG, GASK1B, RNASE2, ADK, HOXB2, CD36, PLA2G7, ADAM9, PRSS57
